Paper: PMC9280216
Source: Rummagene, which extracts columns of genes from supplementary tables. Genes are given as human symbols even where the study used another organism, and not in the table's order.

Column: main.nxml--Gene
Caption: NANOG, and OCT4 expressions were normalized to reference gene GAPDH with the ΔΔCt method. **Table 1**  List of primers and sequences used for quantitative polymerase chain reactionsHIF1ABDNFGDNFVEGFAIGF1ANANOGOCT4GAPDH
Genes (7): HIF1A, GAPDH, BDNF, VEGFA, NANOG, GDNF, POU5F1
